Paper: PMC12142469
Source: Rummagene, which extracts columns of genes from supplementary tables. Genes are given as human symbols even where the study used another organism, and not in the table's order.

Column: fphar-16-1600960.nxml-TABLE_1-Protein_receptors
Genes (19): AURKB, BIRC5, BLM, CCNA2, CCNB1, CCNE1, CDC25C, CDK1, CHEK1, CYP27B1, HSP90AA1, HSP90AB1, KIF11, MEST, PLK1, PLK4, RIPK2, TOP2A, TTK
